Gene lists read by software from the paper's tables and supplementary files (Rummagene). Names were converted to human gene symbols, whatever the organism studied; row order is not kept.

Genes (8): IL10 IL13 IL2 IL3 IL4 IL5 IL6 IL9
Column: fncel-14-00249.nxml--Abbreviation
Caption: stored at -80°C until processing. The Bio-Plex ProTM Mouse Cytokine 23-plex Assay (#m60009rdpd, Bio-Rad, **Table 1**)  Cytokines and chemokines analyzed with the Bio-Plex ProTM Mouse Cytokine 23-plex ImmunoassayIL-1αIL-1βIL-2IL-3IL-4IL-5IL-6IL-9IL-10IL-12(p40)IL-12(p70)IL-13

Paper: PMC7426829
